Paper: PMC9351124 (part 2 of 2)
Gene lists read by software from the paper's tables and supplementary files (Rummagene). Names were converted to human gene symbols, whatever the organism studied; row order is not kept.

Column: 12864_2022_8759_MOESM2_ESM.xlsx-Cluster5-AUC_0_3_or_0_7
Caption: AUC cutoffs for each of the 8 cell clusters are provided in Additional file **2**  Additional file 2 Gene and protein selections
Genes (8): PTPRCAP, ZNF90, HCST, NOSIP, DBI, ACTB, TCL1A, PTMA

Column: 12864_2022_8759_MOESM2_ESM.xlsx-Cluster6-MOSCATO
Caption: AUC cutoffs for each of the 8 cell clusters are provided in Additional file **2**  Additional file 2 Gene and protein selections
Genes (8): CD99, APBB1IP, NDUFA6, GAPDH, APEX1, NPM3, RNF181, PTTG1IP

Column: 12864_2022_8759_MOESM2_ESM.xlsx-Cluster6-AUC_p-val
Caption: AUC cutoffs for each of the 8 cell clusters are provided in Additional file **2**  Additional file 2 Gene and protein selections
Genes (1331): NREP, MSH3, SYK, CDKN1C, ORAI3, C8G, SSB, GZMB, FAM217B, HP1BP3, MYLK, GAPT, MATN1, SELP, AIF1L, STXBP5, S1PR5, LARP6, MFSD2B, PCDH10, B3GAT1, CLIP2, IRX5, GPSM2, TSPO2, CDKN2A, PRR11, RTN4, RGS18, CEP290, NBEAL1, GNAS, SPINK4, CCNB1IP1, RASGRP3, KCTD1, SOCS3, GNA15, METTL9, FAM53B, VSX1, ERP29, FAM133B, NRXN2, TRIO, KMT2E, ZBTB17, NAP1L1, AKAP13, EIF3L, ARGLU1, PEX11A, SRSF2, UBB, RFX3, COL27A1, NAA25, NEXN, TMC4, MTF2, IWS1, GLUL, OFD1, ZNF660, CELF4, F2RL1, ARHGEF37, NDUFS6, PRR4, PF4, NRROS, WDR41, NLN, ZNF91, EIF4A2, HDAC9, SLC9A7, DNAJB6, ATP10D, MPP1, PMAIP1, ENC1, DSCC1, EPS15, LSM7, TCF4, YBX1, DNAJA1, ZHX1, WNK1, KLF10, NEDD4, JUP, SYNJ2, ATXN7L3B, CDKN2C, GRAMD4, BTF3, CLEC9A, NFKBIA, NOL8, FHL3, TMEM164, IQGAP2, TUBA1A, PYCARD, CBL, CSNK1A1, HEMGN, PHTF1, BTG2, WBP1L, MYH7B, RAB32, CX3CR1, SLC4A4, RGS11, HAMP, RYR2, IRF9, STXBP6, QTGAL, KIAA1217, ZNF395, ARHGEF2, ZCCHC17, RAB20, RAC2, PROK2, TTC7B, CMTM6, FBXW9, PICALM, APAF1, STAC3, ARID4B, ASAH1, CCDC171, CLEC12A, CST7, CNTRL, GNAZ, CACNA2D4, MGLL, UTRN, COMT, RXFP1, EFHC2, VPS37B, SMARCD1, EHMT1, NEUROD1, ANKRD11, ALOX5, PPFIBP1, E2F2, PSTPIP2, LYN, ANGPT1, EMILIN1, FKBP1A, STRBP, TMEM45A, SRD5A1, NUFIP2, HBB, MRPS30, KSR2, CHD1, AK9, CPA6, IDH2, PLIN3, HELZ, S100P, TSEN34, NHSL2, TAL1, HNRNPUL1, CTSA, ATRX, HNRNPC, IBA57, UBA52, CD8B, TOB2, NEFM, TAF2, CLDN5, NKTR, TRIM11, EGFL7, HMGN1, MAP3K8, NTN5, VGF, GTF3A, ZFAND4, PCF11, EEF2, YY1, TSC22D3, SERP1, DAPK1, AP3S1, GALNT3, TIE1, PTDSS1, CCNL1, MAN1A2, FHDC1, SRSF3, MYL6, MFAP3L, COL24A1, UNC13D, MAT2A, MPV17, ZC3H13, TCL1A, C10orf95, NBN, SLC44A4, HSP90AA1, PHF10, MYLIP, NUDT3, AKR1C3, TRIM58, TRIM56, GNS, LETM2, RHOB, DUSP10, HMGN3, TSPAN2, NAA30, MTPN, SLC37A1, BST1, JRKL, CTHRC1, QPRT, LTC4S, PKD2, AKR7A2, ST18, ZNF326, FNTB, TUBAL3, DDX5, TRIM24, MCTP1, HIPK3, TXNL1, WT1, BLNK, U2AF1, CDK6, RAB8A, PLEK, KANK2, SRSF4, PRPF38B, ATCAY, ABCB4, EIF1, APBB1IP, NFRKB, ARHGDIB, CXCR4, HIP1, SMC2, SPN, ITM2A, ETV6, UQCR11, MGAT2, HBD, SOSTDC1, RUNX1, SRSF7, IGLL1, ZC3H12A, ARPP21, HNRNPA3, MED12L, ZNF331, ID1, NCOA1, ATOSB, CD9, NPHS1, ANKRD36C, PIGR, PTMA, CCNA1, DENND6B, MBD4, ATXN2, MYCBP2, SHANK3, PTGDR2, EBPL, UQCRH, CHST13, ZBED3, ZNF292, TMSB4X, MAPK1, KLRG1, PDGFC, DNAJC1, FOXC1, LPIN2, PALM, ZNF521, SLC48A1, HMBS, POTEI, ISY1, MYO18B, UBP1, RNF7, MYSM1, CEP350, SEMA6B, CMTM2, PPBP, P2RY1, AHNAK, ZNF37A, SLC25A36, C12orf75, DNAAF3, HOPX, ETFA, PRR5L, RNF11, FUS, SNRPE, SBDS, LPAR6, GOLGA4, GTF2H5, TAF1D, HBA2, EPDR1, EQTN, EIF4G3, AMOTL1, EPAS1, GOLGB1, VIM, JADE1, PHACTR2, FCER2, ST3GAL4, LAT2, KANSL1, DDX21, ZEB2, ZCRB1, FLI1, PCBD1, GUK1, LONRF3, NCOR1, SREK1, YME1L1, CNDP2, COX8A, HGF, ACAP1, PLXND1, PTPN12, TMT1A, PDLIM1, TNRC6B, RNPC3, MIDN, CUX1, PYURF, ADRB2, KLF6, CCNH, BRDT, DNAJC7, BTK, PLP2, XRN2, ALCAM, ATP2A1, PNN, IGFBP7, SVOPL, CEP78, CMBL, PPM1K, SPINK2, SH3BGRL, SERPINE1, CTDSPL, LIPH, GCNT1, ZNF385C, MORF4L1, C1orf174, MEIS1, PRAME, WASF2, LRRN2, ALDH6A1, MYO1F, CD33, HBA1, RAB13, TAX1BP1, PANK3, SEC14L1, ANKRD28, PARP1, TP53I3, NEGR1, HPGD, CD82, CFAP276, CACNA2D2, CNKSR3, NDST1, MYCN, LPGAT1, RGS2, SAT1, COQ2, AMD1, SLC29A4, PTTG1IP, APLP2, LRRTM4, CAPG, LEPROT, STAT3, TRIM15, AKAP9, HEXIM1, SLC39A3, TMEM163, RAB34, CDKL1, EXOC3L1, UBC, IP6K2, EID1, DAAM1, OARD1, FGFBP2, APOC2, FCRLA, TFDP2, SAFB2, LARP1B, ALDH4A1, GFI1B, SUPT16H, MCTP2, USP6NL, CPA3, SERPINB1, SRSF11, FAH, TESC, PTGR3, NIN, SRSF12, OR2B6, POLR3D, PTGDS, CCDC28B, FCER1A, CDK11A, FOS, SETD5, ODF2L, EIF5, NKG7, KDM5A, SUDS3, GON4L, ATP6V0A2, TBX6, PDE3A, NPPC, IRF2BP2, C5orf24, PRPF40A, THAP2, STMN1, SCN3A, RSPH1, DNTT, PNOC, LRRC43, RABL6, SMAP1, APC, PXK, TLN1, NCAM1, SLC25A20, ROR1, JUNB, ZNF185, IL7, OSBP2, FHL2, CCDC74B, ZFC3H1, NPM2, PRSS57, AHSP, ADA, SNAI1, KRT8, CRYGD, MLLT10, APPL1, CLK1, MYLK4, BARD1, EMC3, SAMD7, PRKG2, TERF1, MAP7, CABLES1, NINJ2, PLCB4, DHX36, TMEM123, IL2RG, OPTN, TMX4, EMX2, TSPAN13, SLC4A3, EFNB2, CHMP1B, CHD2, DCTN5, HSPG2, KAT6B, SPIB, HORMAD1, PDIA3, CEACAM1, ATF6B, MKNK1, HYAL3, PLTP, MAPKAP1, MEX3B, CTDSP2, CSRP2, CPED1, GAB3, FOXO3, USP15, MYO3A, KDM5D, HNRNPH3, CRYBB1, MRPL14, RHOH, TPSAB1, LYL1, TTLL9, KIF19, ZNF22, NOX4, STX7, DLC1, JAK1, FERMT2, FNBP4, LINGO2, MPHOSPH8, NPR3, SCFD1, ARID2, RAMP1, MYO7B, ZG16B, GZMH, HDC, MED13L, DDX46, HPGDS, ARHGAP30, PYGL, SUSD1, UBE2L6, MZB1, TEC, DIDO1, ERGIC3, RTN3, ERG, TMEM192, SLC22A14, USP9Y, YPEL5, MYT1L, NFIB, EIF3D, VANGL1, DGKG, TMEM59, PPP6R3, AGPAT2, HNF1A, TNFRSF10C, PAG1, XYLT1, MYL6B, EIF2AK2, GCAT, RNASEH1, TM7SF3, CASP4, TMEM230, EEF1A1, VPS13C, BTG1, SLC22A16, HOMER1, MIER1, VCAM1, HEY1, HNRNPA0, VCL, CD84, ITGA2B, CTAGE1, CPT1A, WTIP, CKB, CHCHD2, RDH11, MKKS, LAMTOR5, SERPING1, ASPH, TMEM88, CDH2, MYB, PDHA1, PLIN2, DEPTOR, GOLIM4, DNMT3B, S100Z, GRB7, SAP25, ZNF827, TLR6, SLC47A2, CCDC117, DCAF7, SUB1, PCDH9, FKBP3, DDX3Y, PLAGL1, EXOG, SLC23A1, CHIT1, AP2S1, UMODL1, CSF3R, GSN, CMTM7, PLCB2, S100A4, TSC22D1, MYL4, GNL1, FH, UQCRC2, TNFRSF21, CCDC106, PRKCD, NDUFA8, P2RY13, MACF1, SP110, CAMLG, ZFY, BCAT1, GSTP1, PRELID2, WASF1, F2R, ZNF439, ATG2A, CHD8, SH3RF1, CCDC88A, PLEKHA5, HES4, ESCO1, SFTPB, GATA2, SH3BP5, SYNCRIP, CLNK, EGLN3, SPINT2, GPATCH2L, JAK2, SPRY1, TSPAN7, SOX4, EFEMP2, ADRA2A, CRYBA4, ADAR, SLC39A10, SRRM2, MPST, UBE2J1, GZMA, LAPTM5, SYNE2, RASGRF1, ELP2, CSF2RB, ZBTB34, ID2, CELF2, ACOT13, FAM228B, DNAJC8, CCSER2, ADPRH, PAQR5, TTC21A, SUGP2, CCDC14, RRBP1, UROD, PYHIN1, UBXN7, N4BP2L2, DUSP3, MYADM, NLRP2, U2SURP, CEP85, CSDE1, NYNRIN, CAMK2G, DMKN, PTPN7, MEF2D, ASH1L, RHOT1, SERPINH1, CNTLN, TRPM4, CYB5R4, HBG1, BLOC1S6, EIF3E, BPIFB1, LAMTOR1, SETD2, ZBTB8A, FAM81A, OLIG1, CDC40, HOOK3, GABRB2, CHKA, CCAR1, NCKAP1L, TCF25, ATP1B1, NOS1AP, VPS36, CXXC5, RAB27B, YTHDF2, MAP1A, IFI16, LGALS1, LZTS2, LIMS1, LDLRAD4, CEP104, GTF3C5, HBG2, REL, CYBRD1, EXOC6, IGBP1, RS1, ZNF112, SLC45A3, TPT1, VPREB1, CITED2, MBOAT7, TOPBP1, DERL1, IFT70A, C9orf78, TFR2, DUSP23, USP34, RSRC2, RGPD4, FAR2, EIF4B, NUCB2, PAPOLA, MS4A3, DUSP26, MACC1, CLIC1, PDZD8, KIF5B, TMEM17, MNMIP1, SYT11, GNB4, SIGLEC12, ST6GALNAC3, TMF1, SCCPDH, JUN, DACT3, JMJD1C, CDKAL1, NDST3, ACHE, DUSP6, BIVM, BORA, NFE2, UBXN4, PHACTR4, POLR1D, UBN1, HHEX, LMAN1, SATB2, CPAP, C19orf67, GNAQ, KISS1, POFUT4, SMCHD1, PBLD, HERPUD1, PLCG2, SHANK2, GPT2, TGS1, SPEN, TUBA1C, TAOK3, IFITM1, DDAH2, XPNPEP2, SLPI, CBX2, CD69, ARHGAP24, SRSF10, SMC4, CORO1C, ITGA6, IL10RA, PNISR, EEF1B2, PHF14, C21orf58, CD48, PGLS, SMC3, CAMK2N2, MFAP4, VCPIP1, NUDCD2, IFNL1, OCRL, IDS, L3MBTL4, ZNF117, ARHGAP5, ACTN4, SWAP70, AIF1, ARL15, VPREB3, LUZP1, SUMO2, CFD, AKAP19, SPRY3, EDIL3, AGR2, NF1, PRAM1, HBM, SLC25A3, GPC6, IFI27L1, ARHGAP22, IL17RE, RGS19, COA4, NXT1, PAFAH1B1, DCAF6, RUMY1, IER2, SAP30, THOC2, TLE4, EIF2AK1, LCN8, SRGAP1, FADS1, FIS1, MIS18BP1, ANAPC5, MMRN1, PRSS23, ITSN2, ZFAND5, PPIAL4D, ARL6IP1, BAALC, ZNF106, TBXAS1, CCNI, PROM1, GALNT1, GGT5, XRCC5, RWDD1, GPBP1, SAMD9, TACC1, LRRFIP1, PNRC1, SSR2, CLEC4D, DYNLL1, KIF3B, TK2, TOP2B, CHST11, SPON2, FCGR2A, DNAH12, EIF4G2, C1orf21, CYTL1, POLE, NRBF2, SLC9C1, NARF, SERPINE3, TMEM170A, BDP1, ZNF385D, TM2D3, SLC2A3, ZMIZ1, ARHGAP10, LASP1, MSN, NUS1, SERPINC1, SF3B1, SLC15A2, GNPTAB, CCDC148, NACA, GALNT6, TMEM41A, NEU1, ATF4, TAF7, RBBP6, TFPI, CIRBP, GGA1, NR4A2, CEBPA, MTURN, FIP1L1, CFL1, RAP1GAP2, ZMAT3, VPS4B, SNAPC2, HCST, BPTF, SFXN5, CLEC11A, MGST1, TMEM14B, ATP8B4, SERF2, NACA2, CD34, ARF1, MPG, MGME1, MSI2, IRF1, IL33R, FAM194C, SFPQ, PLVAP, FKBP1B, PLCH1, REST, SPCS2, DFFB, DCP2, SH3GLB1, CD99, C12orf76, IGSF10, ZBTB7A, ATP2B1, FAF2, SECISBP2L, CDC5L, PTTG1, TPM2, PPP1R21, SUCO, PPM1F, RNASET2, SLC4A1, FAM53C, SUCNR1, LRRC18, PIP5K1B, ANKRD36, BRCC3, GCSAML, LATS2, EDF1, ORAI2, SHARPIN, JARID2, P2RX1, CHD6, CHD9, FRY, ZFP36L2, SOX2, MILR1, TBL1XR1, LRP12, HSH2D, STOM, VWF, SPRTN, ATE1, ICAM4, PRP4K, PPM1H, MLEC, TPR, RHOBTB3, FOSB, TP53BP1, PHACTR1, ZBTB16, KLHL20, PPIL4, ZNF704, KTN1, RALBP1, CAPZB, ARPC2, SLC24A4, PLAC8, SGCE, SNX10, NOB1, CMTR2, CTSG, ZNF618, MLC1, MAST1, PPP1CA, EIF3A, REEP2, ZNF668, SSBP2, GADD45B, RB1CC1, HECW2, TNFRSF17, AGO3, NCR3LG1, NCF4, AAMDC, ZNF582, UBE2E1, ALAD, FGFBP1, TTC3, MEIS2, IFRD1, DNM3, WHAMM, GPALPP1, HINT1, CHST2, GFOD2, RBM39, TSPAN15, TPST2, BCLAF1, ATP2C1, SLTM, PHIP, MTPAP, EMB, SNX3, PDGFRB, ZNF746, ARFGAP2, ARL4A, WSB1, DEK, TPBG, BCR, BICD2, FOXD4, TNRC18, LRRC28, NONO, RBM27, USP16, RNF130, DLX2, IL18, SMYD3, CMTM5, CETP, LST1, TRA2B, MPZL1, RAPGEF3, LRRC8B, BAZ2B, ZFPM2, NET1, PTPN2, ARID3A, PDZK1IP1, KMT2A, ROCK1, EMID1, RORA, EFNA2, RWDD4, SYNGR1, KLF3, GMPR, ATP6V1A, DNAJC12, SCLT1, CDH7, APPBP2, TFEC, CDK5, RSF1, CSRNP2, PAFAH1B2, ATF3, HECTD4, NCOA3, MTDH, PXDN, TEAD2, CHD4, LDLRAD2, SH2B3, RNF170, NIPBL, TPM4, PLXNB2, ARF3, NNMT, GTSF1, GABRR1, ARPC3, CARD9, VPS16, MCAM, LUC7L3, EAF2, SF3B2, HNRNPA1, ANXA1, SBF2, SLC25A18, S1PR3, S100A1, FSCN2, RNF24, ACTG1, VAMP8, STON2, HRK, ARL13B, CHST12, CBFA2T3, PRKCB, CPXM1, COX6C, BCL2L2, MORF4L2, SNCA, CSNK1G1, ITGA9, ZNF148, MEF2C, SRPK2, TSPAN9, PRRC2C, HNRNPR, SNX6, ZNF385A, PPP1R12A, NACC1, LPAR4, SLC44A1, COX5A, PELI2, CLCN4, HMGB1, DOCK5, FAM124B, MCL1, SON, PTRHD1, NDUFAF6, CWC27, EXOC5, MYOZ3, CD2AP, DUSP1, AP2M1, BSPRY, BCL11A, SLC25A6, JPH4, SRP14, OS9, CTSC, GPRC5C, ELF1, CAP1, CD200, NMI, UFC1, ITGB1BP1, RTN2, SNRPF, CREG1, NFATC3, PPP1R15A, BRD2, KCNK17, CALM1, RGS1, CLIC2, HK2, ZC3H12C, NFIX, MGST2, SRSF5, RILPL2, ATL1, RORB, HHIP, MEST, SH3TC2, ATXN1, CGGBP1, FLT3, PCM1, SRGN, SMARCC1, USP48, CIRSR, PPP2R5E, RNF139, IBTK, MOB3B, MIB1, EXTL2, NUCKS1, CD300A, DDIT4L, TRH, SLC16A9, DRC8, NOL10, SRRM1, LMO2, SPARC, KPNA6, INSR, ZRANB2, PTGS1, SMAD1, ARPC1B

Column: 12864_2022_8759_MOESM2_ESM.xlsx-Cluster6-AUC_0_3_or_0_7
Caption: AUC cutoffs for each of the 8 cell clusters are provided in Additional file **2**  Additional file 2 Gene and protein selections
Genes (28): TSC22D3, NBEAL1, FUS, JUN, GADD45B, DDX5, CCNL1, HBB, HSP90AA1, KLF6, JUNB, IER2, UBB, HMGB1, TMSB4X, SRSF7, PTMA, CD69, GZMB, CD99, EIF1, EEF1A1, TPT1, HBA2, NAP1L1, PNN, SRSF5, RBM39

Column: 12864_2022_8759_MOESM2_ESM.xlsx-Cluster14-MOSCATO
Caption: AUC cutoffs for each of the 8 cell clusters are provided in Additional file **2**  Additional file 2 Gene and protein selections
Genes (39): BST2, GIMAP7, R3HDM2, UPF3A, FOXP1, VAMP2, KLRB1, MCRS1, NUCLEOLIN, SAMD3, PABPC1, PSD3, RBM39, TAF1D, CCDC90B, ADAM8, RASGRP1, SYF2, ARHGAP15, COMMD6, SMARCB1, BTF3, EEF1D, TPT1, PNISR, PARVG, EEF2, NMT1, EEF1B2, NBEAL1, PSMA7, EIF3E, FAU, DDX17, SPOCK2, RNF41, HSP90AB1, SLC25A6, MAF

Column: 12864_2022_8759_MOESM2_ESM.xlsx-Cluster14-AUC_0_3_or_0_7
Caption: AUC cutoffs for each of the 8 cell clusters are provided in Additional file **2**  Additional file 2 Gene and protein selections
Genes (125): HMGB1, STMN1, COX5B, HBA2, ERP29, GLUL, AIF1, AKAP9, LUC7L3, MACF1, SAT1, SRSF11, IQGAP2, SF1, NAP1L1, JUN, SF3B1, SRSF2, ITM2B, SON, SRRM2, TRA2B, IRF2BP2, CD44, CDK6, TNRC6B, CLEC11A, ARGLU1, CLIC1, CD99, SERPINB1, CELF2, SRSF5, BCLAF1, CCNL1, PNN, RBM25, PRRC2C, SRRM1, CHD4, ZFP36L2, TPT1, PHF14, HBB, RBM39, HNRNPC, SFPQ, ZFP36, LST1, PNISR, ATRX, HSP90AA1, TUBA1A, KMT2E, HNRNPA1, TAF1D, TTC3, JUNB, HNRNPA2B1, DUSP1, ANXA1, CCNI, EIF4A1, FOS, HCST, PABPC1, UBB, SLTM, GNAS, DDX24, TFDP2, EEF2, TPM3, DDX17, TSC22D3, ARPC2, ARHGDIB, IER2, TPM4, SCAF11, IDS, EEF1B2, FUS, NKTR, MTDH, LAT2, MYCBP2, ANKRD28, SRSF7, UBC, B2M, FOSB, BPTF, SPINK2, KLF6, ACTG1, EIF3L, MCL1, CHD9, KIF5B, EEF1A1, TPR, N4BP2L2, PPP1R15A, EIF1, LAPTM5, CIRBP, WASF2, EIF5, GAPDH, EIF4A2, ARID4B, HMGN1, HSP90AB1, SOX4, XBP1, RTN4, ELF1, DDX5, SLC25A6, NUCB2, HNRNPU, CD69, PRPF40A, LRRFIP1
